Paper: PMC6994655
Source: Rummagene, which extracts columns of genes from supplementary tables. Genes are given as human symbols even where the study used another organism, and not in the table's order.

Column: 41598_2020_58507_MOESM2_ESM.docx-0-GENE
Caption: Alignment Search Tool (BLAST) and potential off-target genes can be seen in Supplementary Table **S1**  Supplementary files
Genes (5): FSD2, GRM7, METTL21A, ZNF154, ZNF446
